Paper: PMC7046834
Source: Rummagene, which extracts columns of genes from supplementary tables. Genes are given as human symbols even where the study used another organism, and not in the table's order.

Column: fimmu-11-00276.nxml--Target_antigen
Genes (5): DPH1 ARHGAP45 DHX37 P2RX7 WT1
